Paper: PMC5712222
Source: Rummagene, which extracts columns of genes from supplementary tables. Genes are given as human symbols even where the study used another organism, and not in the table's order.

Column: NIHMS74164-supplement-Supplementary_Table_2.xlsx-Sheet1-Supplementary_table_3_Antibodies_and_the_working_dilutions_used_in_this_study
Caption: 20% FCS and 0.25% Tween-20 and probed in the same buffer with primary antibodies (**Supplementary Table 2**)
Genes (15): C17orf75 EEA1 FAM91A1 GCC1 GOLGA1 GOLGA2 GOLGA4 GOLGB1 M6PR MT-CO2 TBC1D23 TGOLN2 WASHC1 WDR11 ZFPL1
